Paper: PMC10762474
Gene lists read by software from the paper's tables and supplementary files (Rummagene). Names were converted to human gene symbols, whatever the organism studied; row order is not kept.

Column: main.nxml--Gene
Caption: D-amino acid oxidase (DAO), sterol carrier protein 2 (SCP2), acyl-CoA synthetase long-chain family member **4**  Effect of in ovo injection of 5 µL of oregano essential oil (OEO) on the genes involved in lipid and OEO metabolism in the jejunum of hatchlingsABCC2ABCC6ABCG8ABCC10ACSL4CYP2C18CYP4A22CYP2C23aCYP2C21LDAOEHHADHELOVL5FABP6GGT2HMGCLL1PHYHPPARαRETSATSCP2SDR16C5SLC27A2
Genes (18): ABCC10, ABCC2, ABCC6, ABCG8, ACSL4, CYP2C18, CYP4A22, DAO, EHHADH, ELOVL5, FABP6, HMGCLL1, LOC102724197, PHYH, RETSAT, SCP2, SDR16C5, SLC27A2
